Paper: PMC11970549 (part 1 of 2)
Source: Rummagene, which extracts columns of genes from supplementary tables. Genes are given as human symbols even where the study used another organism, and not in the table's order.

Column: IJC-156-2210-s001.xlsx-C_-_scRNAseq_2102EP-Gene
Genes (2378): CBX1, TLE5, RNASEH2C, ZNF738, CENPN, SDK1, ATG101, SRSF3, FAT1, LAGE3, DEPDC1, FGF17, CACNA1C, DECR1, NDUFAF2, MCM10, CCDC138, QPRT, F2RL1, VPS28, DGLUCY, EYA2, SOX11, CIT, PDE4D, TIMM8B, VPS35, NXT1, FANK1, PMAIP1, GPSM2, AGAP1, FEN1, RPAIN, OSBPL3, SUB1, SKAP1, COL1A2, NDUFA1, CXCR4, MYO19, TLN1, THOC1, FN1, ARPC3, HES4, PCDH7, KCNJ8, CRLF1, KIF11, SOX6, AGTRAP, PCNA, TUT4, UBE4B, TIMM10, MRPS24, NEK2, TAF15, RPS27, ME1, NOX4, CCDC14, PTK7, MRPL12, IARS1, ZNF511, TIMM17B, ZBTB38, PSMA6, SNRPF, CHSY3, MYDGF, SPARC, IL13RA1, ITPR2, LEMD2, CENPW, TXNRD1, NAA38, CBFA2T2, NUCKS1, PEX16, LSM3, MT1X, COA1, ZSWIM7, FAH, TMEM147, LMO2, TPT1, RPL8, PDS5B, ACTG1, SPOPL, RPL10A, KDM1A, CDCA4, PCBD1, SRP19, RPS15A, SH3RF2, CHCHD10, AHDC1, NELFE, NDUFB4, GADD45B, CTSC, DENND2A, RYR1, HELLS, TJP2, B2M, RPS7, PFDN2, DDIT3, EPHA2, CSTB, SRSF2, ACTN1, SFN, RNF126, PTMA, RASSF3, OTUD7A, ROCK2, NRXN1, PRH1, GNAL, ID1, ATP5PF, RGS10, ARMC9, THY1, FAR2, PGK1, FMN1, FIBP, TMA7, RERE, C12orf75, EIF6, CENPA, GULP1, EIF4E2, RPLP1, RPS15, CCND1, ZNF724, CENPM, EPN2, TTC39B, TUBB, SET, CALM3, LMNB1, SRPK1, PHC2, EIF3F, MZT1, GEN1, OSBPL10, DONSON, TMEM141, PTPRN, TECR, AMD1, SURF2, EGFLAM, IGF2BP2, MRPL11, TRPC5, EIF2B2, PARP1, HS3ST1, CA5B, ATP6V0B, ABCA4, ADGRL2, SLC7A14, CAP1, SPSB1, SNAPC1, TCF12, CDCA5, SNF8, GMPS, IGFBP6, YEATS4, MYL6B, ABTB3, KIF18B, ATP6AP1, NDUFS8, RAB7A, TBC1D5, NRP1, MRPL33, ARPC2, LAMTOR5, DAP, HMGB2, KIFC1, WRN, ZNF100, MAPK3, CCDC186, RERG, RGS14, ZNF503, IFI27L2, PCOLCE2, DOCK11, CDC20, SLC22A23, MDC1, BICD1, NAV2, FBXW7, HES6, PTBP3, KDELR2, RBM20, H2AC11, SSR2, MSX1, CASP8AP2, LAMTOR1, HP1BP3, SYNGR1, DNAJC1, ITGB1, RPL19, CHCHD1, REXO2, PLK1, TCEA1, PSMB1, MYOZ2, KNTC1, ADH5, ATP6V1F, NOP53, LIN9, MALSU1, CTDSPL2, CD151, NTMT1, PHB1, WASF2, MARCKS, NDE1, RYR2, NDC80, COX5B, ZNF462, POLD2, HMGN2, BCL2L12, TMEM121, NMU, MTHFD2, PAIP2, ATP1A2, RPL23A, KMT2E, TRIM59, PCDH17, NAA10, RRM1, TUBA1C, SSU72, RFC3, LGALS3, KHDRBS3, SRM, HNRNPH3, SHROOM4, WDHD1, ARID3A, S100A10, DHPS, BUB3, MAGOH, PTGR1, YBX1, PSMC5, FAM229B, TOPBP1, TMEM97, DBI, ZNHIT1, NFIB, MRPL38, MYO10, JAGN1, ISG15, GCSH, YIF1A, SLC7A1, SHMT1, XRCC5, AKT3, SOX21, RPS19BP1, RPL27, TOMM7, ITPRID2, TIGAR, SPATA13, KIF1B, PSMA5, CLIP1, ROBO2, GALNT7, CENPK, MRPS16, CKAP2L, CST3, CYP26A1, PSMB5, CPNE8, ALCAM, TAX1BP1, ITM2A, LRBA, GUK1, KRT19, DTYMK, CDC42EP5, ZNF43, COMMD9, DSTN, MRPS21, TLR4, TARS1, HOXC6, EIF4A1, ICAM1, LARS1, PLAUR, CCDC85B, NCALD, CSNK2B, NSD3, CDH11, DUSP1, HEPH, FANCA, MDH1, LARP7, HNRNPR, PPDPF, CHMP2A, MED12L, GALNT17, RECQL, SPAG5, CTSZ, SERPINH1, FKBP4, RPL36AL, SNRPN, SNRNP25, CIP2A, CDCA3, RGS3, KIF5C, MIXL1, VPS29, VCAN, COPRS, MMD, HMGCR, LEF1, AKR7A2, MT-CO1, CAMK2N1, NIT2, RPL35A, SH3PXD2B, MRPS25, RAD54B, FKBP10, SYT1, PROS1, CCL26, TCERG1, CD52, SKA1, PKN1, PGP, PLLP, ABCC9, ZNF208, RPL9, GDF15, PSTPIP2, MAML3, CCNB1, SPDL1, MIEN1, CKS2, TIMP2, EZR, FANCB, PRDX4, GALE, RPS3A, GABRB3, MT-ND2, COTL1, PRIM1, CKAP5, ZRANB3, RHOBTB1, THBS2, S100A16, CCDC167, COL4A5, DHFR, ARHGEF39, SNRPB, ERC1, PHLPP1, MIS18A, TSPAN13, CPNE4, MAPK8, TUBA1A, FHL2, DPYSL3, E2F7, FANCL, MANBAL, GLRX, IGDCC3, ODC1, EEF1G, STK32A, COX4I1, MARCHF3, PPIG, SNX29, BAMBI, KPNB1, NDUFC2, NSL1, RAD51C, TPM1, NKAIN4, RAB5IF, SHC1, C1orf56, HEYL, SNCG, RAD51B, PSMA2, UQCC2, OXR1, TRIML2, PLPPR4, MYH9, NUAK1, KDELR3, B4GALT5, GAL, HSPA5, ALDH2, TUBA1B, SIGIRR, HOXA1, SPAG7, TCF4, STIL, POP7, SLC24A2, AFG1L, NUCLEOLIN, KIF20B, RPL18, DGCR8, CRYGS, CLMP, FGF10, MASTL, PTGES2, G3BP1, CADM1, CKS1B, HRAS, ERGIC2, PRDX1, RPS17, PHLDA1, GSTO1, MIF, PIN1, KIF5B, PSMB7, SLC7A11, SLFN5, GNGT1, RNF168, SSBP2, POLR2I, HOXB6, HES7, TMED3, VGLL4, ASPM, CLSPN, EIF4EBP1, S100A4, THYN1, PKM, MYO5B, PRDX5, CDKN2D, KIF20A, EMP1, CTNNA2, GPR173, STAB2, ANK2, MICOS10, DYNLRB1, DDAH2, PET100, MRPS12, KANK4, RPS21, TNNT1, PFDN4, PDLIM4, CHID1, GTF2A2, DNMBP, SAMD12, GMDS, TRABD2B, MSMO1, PSAP, RPL7A, ETS1, EMP3, TMPO, NEDD9, SH3BGRL3, CAPG, S100A13, EGFR, TNIP1, RFC4, VKORC1, RPS6KA3, GTSF1, RAD54L, TG, SURF1, SMC4, PCGF6, ELOB, PAM16, FAM193B, KRT18, SLC1A3, ACADVL, RELL1, DNM3, SSH1, ZNF608, NUP54, SGO2, ATP5MG, ANP32B, PSMB10, SMCHD1, CENPV, PAX3, TAFA2, AHNAK2, UBA6, LUC7L2, RBM3, NUP153, VMP1, COPE, SALL1, RAD51, ATP5MC3, TMTC1, REEP5, MED16, NUSAP1, CCDC18, FHOD3, DDX39A, NUF2, SYNPR, COMTD1, DES, USP6NL, CDK4, HSPB1, TMEM106C, HNRNPF, RNF144A, ARL16, ITGA9, MAGI2, ATP5IF1, NDUFB2, HLA-B, SPACA6, BAX, COL25A1, PARD3B, SNRPG, BRI3BP, CD276, LMO4, IL26, HMMR, JAG1, RHEB, STAG1, CCNE2, AKR1A1, WNT5A, ARFGAP1, PAM, NDUFS4, PLGRKT, MFSD1, KIF15, H2AJ, SALL3, RBM17, ARL6IP6, RPL34, MDH2, NDUFS5, MLEC, ZMYM1, METRN, PARVA, TLE1, ASPSCR1, GPX4, MICOS13, GINS4, WDPCP, CD81, MRPL37, PNN, ZNF519, CCT5, NOTCH1, CLDN4, TOX3, FANCM, PSMD2, NME1, PGAM1, SASH1, H1-10, RPS28, PSMC4, RAB5C, RRM2, ODAD2, UBE2C, PGLS, IPO5, HSPA8, TBX6, POLE, ANXA2, MT-ND1, CNBP, UPP1, DBF4B, FMNL2, RPS3, BIRC7, UXT, DMAC1, GNG11, UBE2H, DOCK3, PDLIM7, CMC1, CHEK1, ANKRD1, APRT, DDB2, MT-ND3, PDE10A, VGF, GSTP1, SMAD7, CDK17, COA4, RASSF8, WWOX, USP54, CPE, MT-CYB, MCM2, AFAP1L2, BEX4, IPO7, METTL26, NRCAM, INCENP, TMEM219, RPL35, RAD21, CD320, CCSAP, CENPO, ARHGAP19, CDC7, SERINC5, PTK2, MAP9, FUS, TRAPPC5, TMTC4, APOA1, TRPM3, TMEM132C, TXN, PDGFC, EPAS1, RER1, LMO7, RBL1, ZFAND5, FBXL7, CDC25B, NOSIP, LYAR, HSP90B1, MRPS26, RPSA, BAG1, RAB32, GAD1, NEBL, TTF2, H2AC16, MAGOHB, PTPRZ1, ITGB8, YARS1, H3-3B, DCXR, RFWD3, DUT, PSRC1, SMIM12, APCDD1, ERH, FLYWCH2, GPAA1, RPS6KB2, S100A11, ERCC6L, PLEC, PTGES3, IFITM2, RPL24, SESTD1, EIF3G, LSM10, JUN, TIMP1, TRPV2, YWHAZ, EBP, PLP2, IFT57, SIMC1, RPL39L, SUMF1, FUOM, IGSF1, CCNA2, JUND, POLR2L, SCAND1, FSD1, DIPK1B, EDF1, SNRPC, AHNAK, BARX1, GDA, PTBP1, HES1, PLAU, TMEM258, HDLBP, C21orf58, ZSWIM5, USP53, NDUFB8, DACH1, NDUFAF8, SKA3, ENO1, RBX1, ARHGAP11B, RPL28, ZFPM2, UBE2S, ARHGAP18, UBA2, HSPB8, PPFIBP1, MTCH1, NACA, CLTB, SEMA5A, BRI3, TNIK, FAM169A, GLI2, SFRP1, CALR, CENPH, RNPS1, SKA2, TBCD, IFITM1, ARPC1B, TM9SF4, CREB5, GLRX3, MDK, NHS, VWA2, KITLG, NCAPD3, TNS4, PPP1R14B, IDH2, ERC2, SNU13, IGFBP2, FLNC, MACROH2A1, MRPL55, NCAPD2, HNRNPD, ZNF711, ZNF521, CROT, VAMP8, MT-ND4, SKAP2, MGST3, SLC7A8, MAP1B, ADRA2C, TFPT, KDM4A, CTSD, SCRN1, BBLN, GLIS3, ARL6IP1, MTF2, SAT2, PANK2, ZNF273, DNAJC15, DYNC1I1, POMC, HMGN3, CBX3, OXLD1, TCOF1, ATP6V0E1, TFAM, SAC3D1, SUPT16H, GSTZ1, ZMAT4, TPX2, COL1A1, PREX1, CLSTN2, BCAT1, NABP1, TSC22D1, CA2, TRIR, TP53INP1, SPATS2L, SMC1A, TACC1, ETHE1, SMAD5, FGFBP3, RPS23, RPS18, STOML2, DDIT4, NUP160, SLC25A6, EIF1AX, DSP, TIAM1, BLCAP, REX1BD, RPS13, SEZ6L, FAM162A, GRIP1, IDS, ILF3, FKBP1A, CSMD3, UQCRH, ATP5F1B, FHL1, NAXE, ATRNL1, SEMA4D, RBFOX1, RRP7A, PSMC3IP, LBH, TOP1, LIMA1, BGN, ATP6V0D1, FZD10, HMCN1, CDK1, MICU2, TCF15, H2AP, SNAI1, SEMA3A, CLASP2, ZFPM1, SSC4D, DRAP1, DCTN3, PHF19, RPA2, THSD4, UBE2T, ZNF66, EDA, NUP107, EMB, UBXN1, SRSF7, FANCD2, KCNT2, AKAP12, ATAD2, RACGAP1, EIF2S2, NEK7, CTNNA1, TM4SF19, SLIT3, COPS9, RCC2, SERTAD1, ACER2, TUFM, EIF3A, RAB34, RPL26L1, NT5DC2, PRDX6, MGAT5, PARP8, ATP8A1, ATP5ME, NCAPH, MRPL40, MRPS15, GPR137C, RAN, LGALS1, MMP11, WDR62, PRPS2, FOSL1, CLPP, NHLRC2, FBXL5, XRCC2, CPT1C, MZT2B, SPCS1, GPC4, FGF18, CENPX, MARCHF1, MCTP1, RPL32, COL4A2, RNASEK, SLC35D2, AHCY, USP1, NAA50, KIF18A, KRT8, H2AC6, CAST, CPNE3, AREG, JAZF1, SOX17, SRP14, IGF2BP3, LBR, UBALD2, CHST15, SHTN1, MYLIP, CCDC77, UCP2, CHLSN, NUP210, ORC6, SAP18, ARHGDIA, NIPBL, ISCA1, ECT2, ABTB2, ASIC2, PIF1, PPIH, RTN4, TALDO1, TGFB1, SSR4, ARID2, PTPRD, ANAPC16, SYNE2, SF3B6, SRSF10, CASK, FBXO11, RPS27L, FGF13, STEAP1B, HDAC9, CDCA2, PSMB2, PIK3R1, IER5L, DHRS4L2, IFI27L1, MRPL4, H3C8, CD63, NTS, CPPED1, CHODL, KIF14, WDR49, TACC3, ZFP36L2, SAT1, TPM3, L1CAM, ARF5, BLM, HOMER3, ALKBH7, GRID2, AFG2A, MT-ATP6, MAP2, LOXL1, SELENOH, EMC6, EMG1, PSMB3, SPC24, ARL1, HDAC4, RBMS3, WARS1, BICC1, LIMS1, SIPA1L2, HOOK1, RANBP10, NDUFB3, TTN, FRMD4B, ST8SIA4, PALM2AKAP2, FXR1, SOCS2, GSTM3, FKBP5, ACSL4, UBL3, GPC3, LRRC8D, PIMREG, IMMP2L, BIRC5, DYNLL1, LSM2, RCN1, ACD, HMGA1, MAMDC2, CARHSP1, RBIS, POU2F1, CDCA7L, COL23A1, HJURP, ARGLU1, ITPR1, NEIL3, DDRGK1, FHIP1A, ATP5MK, CCT7, SNX6, FABP5, RPL30, INA, MAD2L2, SRRM2, LIFR, ZNF706, NEMP1, ATOX1, EIF1, SH3KBP1, ISOC2, AURKB, ST8SIA1, TTC28, DZIP3, HOXC8, TRAPPC1, EPHA4, SASS6, RPA3, PKIG, BUB1B, MT-CO2, ALDH1A2, CACNA1E, ADPRS, ANXA1, SMAD6, CDCA8, STT3B, ESPL1, RAB3B, WFDC2, SUZ12, RAD18, FBXL15, NME3, CEP112, ZNF676, OGFOD3, ZNF107, LPIN2, SDC2, RNF43, FNDC3B, MVB12A, IFI16, DLGAP5, SPATC1L, LDB2, FBXO5, SDF2L1, STIP1, RPS6, INSIG1, CD70, ACYP2, OAZ1, SYTL5, RPL15, POLD3, MRPL27, AP2M1, PRDM1, TIPARP, NAPG, BARD1, FGF1, CENPP, CLIP2, LSM6, MTDH, GRIK2, MYEF2, ASAH1, PKP4, ZNF423, CD59, SEC31A, CIAO2B, MAP1LC3B, CD24, PLEKHA5, WLS, COX5A, SLC25A11, NDUFV2, UBA52, CENPF, MRPL52, SNRNP40, THSD7A, SQSTM1, SEC11A, PSMC1, H2AC20, MCRIP2, GNPDA1, FGL2, PCNX2, IFITM3, MRPL34, LPCAT2, APLNR, TPM4, RPL22L1, LRMDA, SH3PXD2A, MRPL22, AFF4, LSAMP, MRPL20, XPC, NDUFB11, CITED1, KRT10, EFR3B, CEP55, TRAPPC2L, LINGO2, THOC7, SLC27A5, DPCD, RPP21, NCAPG2, DBF4, HOXB5, RPL29, MFSD11, PCLO, STAT1, GADD45A, RPL7, PHLDA2, CTTN, LAMTOR4, MUCL1, CRABP2, UBE2M, ANGPT1, RAPGEF5, H2AC12, SCLT1, LIMK1, BLOC1S2, TNNC1, MMP9, DTWD2, HEY1, RPL36, POLR2E, ZNRD2, BRCA2, SFPQ, CYP1B1, EXO1, PSMD9, TBX3, IGFBP4, PHLDB2, CENPU, BBS9, PITX1, COX17, FLNA, ABL2, HSPG2, TPM2, ANP32E, DIAPH3, MCM5, IMP4, HOXB7, PLTP, ARF4, ARL6IP4, CDC25A, RPL38, ENY2, ABRACL, ELK3, TBXT, NDUFA7, DUSP5, CAMK1D, PDP1, VPS25, SEPTIN6, SHCBP1, RPS11, PMP22, CHAF1A, PIN4, ARB2A, TUBB2A, SPRY1, HNRNPU, DPYD, HIPK2, DCAF7, DSN1, SLA, EXOSC8, GOLT1B, RPL13, RACK1, MALT1, CKAP2, FHIT, NOP56, FAM174C, PEG10, ITGAE, PHIP, SMC3, MAGED2, KRAS, VRK1, ATL2, SYN3, TMEM256, HMGB1, ARL4C, KCNMA1, PPM1L, TEAD1, H4C3, CTSB, LYPLA2, CNIH4, BORCS8, RPS14, MRC2, PLK4, TCF7L2, UNG, SACK1D, AFF3, RAB31, MAP2K2, PRKAA2, MYL6, TBCA, CDC6, NASP, MND1, ELF2, SH3BGRL, SLIRP, WWC2, EZH2, PKP2, RFC1, C1orf122, ZNF385B, IER2, PTHLH, RNF213, COX7C, DEPDC1B, BRIP1, B3GAT3, PHB2, NLGN1, TMEM223, SUV39H2, MCUB, GTSE1, KIF26B, GFOD2, MICAL2, ATXN1, H1-4, BRD7, APOC1, ZNF85, RANGAP1, H2AX, SMDT1, DDT, KGD4, HSPE1, RCAN1, TRIM28, HOXB9, MXD3, UBE2V1, RAD51AP1, NEDD8, MRPL51, DNAJC19, ACSS3, MIMS2, MGST2, SLC3A2, TPRG1, FAM13C, ATP5F1E, BLMH, VIM, MSI2, MCM3, KIF22, PNRC2, ABHD12B, HNRNPM, COL4A6, HTATIP2, PRR11, MCM4, SOX4, MAGI1, CDH13, KPNA2, COL6A3, RPL18A, TMEM134, HAS2, ATP5F1D, HMGB3, TMED9, YWHAH, GYPC, MSRB2, CLTA, RNH1, LDHA, EMC9, HAX1, TPPP3, RFC5, BASP1, C1orf115, UQCRB, GRIN2A, POLR2H, MMP24OS, COMMD4, TENM4, UHRF1, ATP2B1, PTPRK, NUDT16L1, UHRF2, TOMM34, TAGLN, RHOC, CHCHD5, DSCC1, HS6ST2, PFDN5, BLVRA, ALPL, SMIM26, BCAS3, TRPV4, LYPD1, RPL26, ORC1, ETV4, MCRIP1, NDUFS3, PPM1G, LAMB1, GREM2, EXOSC7, AUTS2, CMC2, KLF6, MAP1LC3A, ECHDC2, FADS2, RNF7, METTL5, JARID2, UQCRQ, CLEC11A, EEF1E1, CALD1, ADGRL4, MPG, ECHS1, ANKLE2, ZBTB20, BAZ1B, MRPL43, CEP128, MELK, ITGA3, TRPC1, AKAP13, ATF7IP2, ENPP1, BNC2, SLC35F1, CIB1, CHI3L1, NT5C3B, P3H2, MZT2A, DNAJC9, IPO9, CIAPIN1, ASRGL1, MYL12A, STAG2, LUC7L3, HOXD3, ZNF695, ELN, MMS22L, ANLN, IFT74, CCN4, LRR1, GGCT, AURKA, SWI5, TPI1, RHOB, LAMTOR2, GLIPR2, CDK14, RAD23A, AP1S2, GPN3, ERP29, GABARAP, ASIP, SEPTIN10, ISL1, NHP2, BRD8, GTF3C6, CMTM3, EIF3K, PRMT1, CDC34, UCHL1, BMAL2, NICOL1, PHPT1, SMIM7, DDX11, NME4, SF3B5, CEP78, FTH1, HGS, ASAP2, HDGF, PLEKHJ1, ATCAY, PPP1R14C, PRKCE, ROR2, CAV1, PDCD5, LMNB2, HEY2, GALNT13, DEK, ATP5MC1, ANAPC11, LFNG, ARL2, CPQ, RPL6, CCN1, MKRN1, TAGLN3, NFATC2, CDX1, DLGAP1, C1QBP, TSLIG1, PRRG1, TMEM205, DLL3, ZAP70, SLC37A3, RPS10, MKI67, CEP70, PTCHD4, PRIM2, RBBP7, CEP20, KAZN, SPNS1, GLI3, CCNB2, SFRP2, SDCCAG8, CARD18, ZNF93, NOTUM, NAT10, FASTKD4, FOXM1, COPS3, ZNF593, TPGS1, PRKCA, CACHD1, PSAT1, CDKN1C, ZFTRAF1, IFI30, MRPL54, CD44, TNC, GAS2L3, TOMM5, POLR2J, ROBO1, RNF24, GPC1, GOT1, HEBP2, SLC4A8, TNFRSF10B, TXNDC17, SERPINB1, HOXA9, QKI, GFER, ADAMTS6, CYC1, CAPN2, MPHOSPH9, LIN54, CTBP2, ETV1, HOMER1, RPLP2, NUDT4, PTTG1, ERVH48-1, COL5A1, GAMT, MCM7, GPHN, NPW, UQCR10, NKD1, DYNLT1, ACAD11, RPS9, COL4A1, RPL39, CELF2, JTB, GLCE, SLF1, WBP11, GREB1L, CBR1, H1-2, MORC4, U2SURP, CPSF6, GRHPR, MRPL28, FDPS, CUTA, DACT1, NCBP2AS2, PSIP1, HSPA9, RBBP8, RPL10, PACC1, FUNDC2, AGBL4, PPP2R2B, RPL13A, ASAP1, SLC2A1, IFT25, TMEM160, NDUFA13, KCNH2, CPXM1, NRG1, ZNF682, RPL5, PXMP2, FGFRL1, ATP6V1D, SOX5, GAPDH, ZNF114, H3C2, NEURL1B, SLC25A4, C3AR1, FBXO2, H1-3, DDOST, RPL11, LDLRAD4, PAG1, TEX30, MMAB, BTG3, PALLD, GPC6, CCDC150, NOP10, SNRPD1, TMEM208, ZMIZ1, DDAH1, RABAC1, IL32, SP5, CKMT2, BLOC1S1, DDIAS, TPTE, COMMD6, SERPINE1, LCORL, SERINC2, YWHAB, RBM8A, ADGRA3, COX6B1, VCL, OST4, NR4A1, PPM1D, CHST11, CDH2, SNAP25, COX7B, APOE, HINT2, ADAMTSL2, FGF8, FGF2, SLC37A4, TROAP, NDUFA11, ZWINT, RPL21, HMGCS1, NDUFA2, HOXC4, SLC2A8, TUBB6, NOL7, CHCHD2, HHIP, TUBB4B, CENPI, TGFBR2, EXOSC9, MCM8, HLA-C, NDUFAF3, SORBS2, TMEM41B, HAUS8, MRPS18C, NAV3, CTNNAL1, PTPRG, HAT1, NDUFS7, PEG3, DOCK4, ARL4A, PPM1H, TOMM6, RPS16, MYBL2, B4GALT1, NME2, ZNF430, TRA2B, LMCD1, HAUS6, NDUFAF6, USE1, AP1S1, NUDT1, AP2S1, SRPX2, SAMD4A, RAB13, THRAP3, PIR, ZGRF1, SLBP, AURKAIP1, ART5, PRDX2, ECI1, CCDC34, CSRP2, SLC25A3, HINT1, MSH6, SPP1, STRA6, JPT1, POP5, IL11, TUBB3, SSNA1, WNT5B, TPD52, NDC1, VAT1, PARD3, MRPS17, RPL12, RUNX3, TIMELESS, CEP192, CDH5, PAICS, RPS25, MTAP, EGFL7, QSOX1, NRP2, ACYP1, METTL15, CTHRC1, SNRPE, CUEDC2, GMNN, ASF1B, KIF23, MDM2, EEF1D, PAX2, CACYBP, MRPL3, KANK2, BLVRB, ZNF714, TNFRSF9, BUD31, WASHC3, IL17RD, ANKHD1, SCML1, MT-CO3, SNX5, PHF5A, CEBPZ, ECSCR, METRNL, COX7A2, RTKN2, HS3ST5, DHRS3, SYTL2, KATNA1, RBBP4, MPC2, DIPK1A, SLC2A3, GXYLT1, MIDEAS, FOS, PRTG, TMSB15A, DCP2, GCHFR, GREM1, PRKG1, DKK1, SRSF4, UGP2, HSD17B10, PARK7, KNSTRN, FAM13A, CNTRL, MXRA7, PRC1, TENM1, VAMP5, STN1, ALMS1, KLF10, TMEM14B, MRPL41, NDUFB7, ABLIM1, PSMA7, RBMS1, COXFA4, POLQ, PFN1, KDM7A, FIS1, PLD3, SLF2, TMEM259, PSMD8, FAM222A, TSPAN15, GPRC5C, GRN, PHTF2, MKNK2, JADE2, MLLT3, TMEM167A, DTL, MIS18BP1, HDDC2, MCTS1, ADAMTS12, UBL5, PLAAT3, ALYREF, PHF6, CDC27, HNRNPA2B1, MSH2, CXXC5, ANO2, LIG1, ACTL6A, APOLD1, NUP37, CLU, FAU, PLIN2, BDNF, NCAPG, KLHL29, TNFSF9, GLUL, COL7A1, NQO1, HOXC5, TMEM126A, UQCR11, RIMS1, A1BG, CDK6, CD2AP, MRPL14, ADAM19, HS3ST3A1, PRR13, ARHGAP11A, MFAP5, DPPA4, BEX3, POLD4, RHOT2, RPS19, CYRIB, PRKDC, PARPBP, PHGDH, SEC61G, SSRP1, ANKRD11, PLEKHG1, NUAK2, KNL1, RPL41, TSSC4, LRRTM4, FAM32A, ENAH, SEC61B, EFNB2, JUNB, MRPL57, SRPX, SCG5, EEF1AKMT2, LAMA5, AFF1, CCT2, HSBP1, ISM1, H3C4, KDR, NUDCD2, ILF2, RASSF2, BCL2L1, PAFAH1B3, C6orf141, CTPS1, ATP5MJ, SEPTIN7, NBDY, RHNO1, MRPS23, TRIM2, ATF7IP, IQSEC1, TMEM158, KIAA1217, DEF8, SINHCAF, RAC1, SERF2, SLC2A14, ETFB, EXT1, SRRM1, PBK, EXOC6B, ZBTB46, SELENOW, LYN, PITPNM2, RHOD, TOP2A, PCSK5, SLX9, ZFHX3, MT-ND4L, GPX8, HEXB, PA2G4, MGST1, RTTN, NTN1, PLAGL1, CDT1, KCNB2, XPO1, TIPE1, S100A3, SGO1, TAGLN2, MRM2, HNRNPA0, TGFBI, SESN3, STXBP6, NENF, CSE1L, KIF4A, PTCH1, SHB, SPTLC3, CA8, PAXX, SNRPD3, FANCI, BMP4, RPL36A, MRPL36, MARCKSL1, COX14, KCNH5, H2AZ1, BRCA1, SAE1, BCL11B, ALPK2, MBNL1, NRXN3, SPC25, DLG1, POLA1, BHLHE40, FAM114A1, GNG5, TAX1BP3, H2AZ2, ADGRV1, RPLP0, SOBP, HOPX, MGLL, DENND2B, ZNF730, PFKP, TMEM9, PREX2, RPS4X, CENPE, POLR2F, PSMB6, RPL14, CCS, CCDC88A, PCLAF, SSR3, PDLIM3, TIMM8A, CPAP, MPST, GLS, PPIC, MEGF10, SKP2, ZNF92, EVA1B, PDE4B, SHMT2, SNRPA1, ANGPTL2, POLR2K, TMSB10, GABARAPL2, ATF3, RPS27A, LSM5, CARD19, RND3, HNRNPAB, SELENOM, HOXD11, PDZRN3, KIF2C, TNFRSF12A, H1-0, STMN1, RPS2, LMNA, IDH3G, MLXIP, FLT1, NCKAP5L, H1-5, PNKD, NANOS1, MDP1, CBX5, UBB, BTG2, MGME1, CLIC1, DCBLD2, PSMB4, GNAS, MYG1, CCNF, ID3, FAM111B, ECHDC1, SMC2, MCMBP, TCEAL7, CXCL14, ZNF326, PCNX4, LRRFIP1, ATAD5, CNIH3, NDUFA12, GALNT8, GINS1, TFRC, CDCA7, LIN28A, PMEL, RANBP17, C19orf53, HMGA2, E2F1, ITPA, SERPINE2, GSPT1, ATP5MF, MSGN1, RFNG, SEPTIN9, PLCB4, GALK1, LAPTM4A, RPS24, ORMDL2, NSMCE4A, GRIN2B, TOMM40, MTHFD1L, MRPS7, PRELID1, FKBP1B, PPP1R2, BST2, NSD2, WDR76, NUDT2, S100A1, MME, SERBP1, RBP1, RANBP1, MAD2L1, BACE1, GZMB, ZDHHC6, RPS12, COLEC12, CNTNAP2, KLHL15, NETO2, TK1, RIF1, CALM2, PRICKLE2, COX6A1, CTCF, BMP7, EFHD1, TIMP3, PWWP3B, UQCC3, CAVIN1, CDC37, BUB1, CDC45, CYSTM1, ENPP2, TP53I3, TAF1, AKAP6, BOLA3, IGFBP7, CCND2, BACC1, ST6GALNAC3, CSRNP3, PRSS23, MLLT11, IRF1, LHFPL6, SMURF2, NXN, DHRS7, CDKN1A, PRICKLE1, HSP90AA1, JMJD1C, SEMA3C, SCMH1, ADRM1, FTL, ZNF90, RPS5, TYMS, CD9, CDK5RAP2, ENO2, POLR3K, GRM7, NDUFAB1, NT5C, USP37, IGSF3, NDUFB10, CFL1, POLA2, NFYB, PXDN, TRAPPC4, PDYN, PDXK, EEF1B2, NDUFS6, DNA2, CDKN3, HSPD1, SIVA1, DPY30, LSM7, RPL22, RPL3, FAF1, HOXB8, HOXD10, UBE2B, POMP, FABP3, PORCN, UBC, ZNF367, WDR18, ZNRF3, PNPLA4, DNMT1, G2E3, SHISA6, TRMT112, CRACD, C12orf57, BRMS1L, CYBA, SMC6, PIK3CA, TIMM13, PTMS, TTK, NAP1L4, COA8, CWC15, ANK3, CDC25C, LRRN1, NPAS3, ZDHHC4, RFC2, IER3, SLC46A3, ATP5PO, LSM4, NDUFB1, MCM6, ENC1, CTNNA3, TRIB2, AXIN2, ZFP36L1, EGR1, GADD45GIP1, SKIL, CCDC141, CGGBP1, GAP43, PPP1CA, GNG4, SMS, TSLIG3A, SSBP1, KMT5A, PDRG1, CKB, GINS2
